Paper: PMC10791629
Source: Rummagene, which extracts columns of genes from supplementary tables. Genes are given as human symbols even where the study used another organism, and not in the table's order.

Column: 41598_2024_51620_MOESM3_ESM.csv--Unnamed_0
Genes (561): A4GALT ABL2 ABTB2 ACOD1 ACSL1 ADA ADAMDEC1 ADM ADPRS AEN AFF4 AGO2 AMOTL2 AMPD3 ANKLE2 ANKRD33B APOL1 APOL2 APOL3 APOL6 AQP9 ARAP2 ARID5A ARID5B ARL5B ARRDC3 ASTL ATF3 ATF5 ATP13A3 ATP2B1 ATP2C1 ATXN7L1 B3GNT5 B4GALT1 B4GALT5 BAALC BACH1 BAMBI BANP BATF2 BATF3 BAZ1A BCAR1 BCL2A1 BCL3 BCL6 BCL9L BIRC2 BIRC3 BLZF1 BMAL2 BMP2 BTBD19 BTG1 BTG2 BTG3 C11orf96 CASP5 CASP7 CBR3 CCDC117 CCL15 CCL18 CCL20 CCL3 CCL3L3 CCL4 CCL4L2 CCL5 CCL8 CCNA1 CCR5 CCR7 CCRL2 CD274 CD40 CD44 CD48 CD80 CD83 CDC42EP4 CDKN1A CDYL2 CEBPD CEP170B CFB CFLAR CGAS CHST2 CISH CKB CLCF1 CLEC4E CLIC4 CMPK2 COXFA4L3 CPEB2 CRIM1 CSF2 CSF3 CSRNP1 CTSK CXCL1 CXCL10 CXCL11 CXCL2 CXCL3 CXCL8 CXCL9 CYP27B1 DCP1A DDIT4 DDX60 DDX60L DENND4A DENND5A DEPP1 DHX58 DLL1 DNAAF1 DNAJA1 DNAJB4 DNAJB5 DNAJB6 DOT1L DRAM1 DTX2 DTX3L DUSP1 DUSP2 DUSP5 DUSP6 DYNLT1 DYRK3 EAF1 EBI3 ECE1 EGR1 EGR3 EGR4 EHD1 EIF1B EIF2AK2 ELF4 ELK1 ELOVL7 ENPP2 EPSTI1 EREG ERRFI1 ETS2 ETV3 ETV7 EXT1 EZH2 F3 FAM107B FBXO6 FEM1C FFAR2 FJX1 FLVCR2 FNDC3B FNIP2 FOS FOSB FOSL1 FOSL2 FOXO3 FSCN1 FSD1L G0S2 GADD45A GADD45B GADD45G GBP1 GBP2 GBP4 GBP5 GCH1 GEM GJB2 GK GPR132 GPR183 GRAMD1A GREM1 GTF2B GTPBP1 H3-3B HAPLN3 HCAR2 HCAR3 HELZ2 HERC5 HERC6 HES1 HES4 HESX1 HIF1A HIVEP1 HIVEP2 HIVEP3 HLA-F HLX HMGCS1 HRH2 HS3ST3B1 HSPA1A ICAM1 ICAM4 IDO1 IER2 IER3 IER5 IFI35 IFI44 IFI44L IFIH1 IFIT1 IFIT2 IFIT3 IFIT5 IFNB1 IL10 IL10RA IL12B IL15RA IL18 IL1A IL1B IL1R1 IL1RAP IL1RN IL23A IL27 IL2RA IL4I1 IL6 IL6ST IL7R INHBA INSIG1 IRAK2 IRF1 IRF7 IRF8 ISG15 ISG20 ITGA5 ITGB3 ITGB8 ITPKC ITPRIP ITPRIPL2 JAG1 JAK2 JUN JUNB JUP KANK1 KCNA3 KCNJ2 KCNN4 KDM6B KIAA0040 KITLG KLF4 KLF6 KLF7 KLF9 KMO KYNU LAMP3 LAP3 LCP2 LDLR LIF LILRB4 LIMK2 LITAF LOC122319436 LONRF1 LRP12 LSS MAFF MAMLD1 MAP1LC3A MAP2K3 MAP3K4 MAP3K8 MAP4K4 MARCKS MARCKSL1 MASTL MB21D2 MCL1 MCOLN2 MCTP1 MDM2 MET METTL1 MFHAS1 MFSD2A MICALL1 MMP1 MMP10 MMP19 MMP25 MOB3C MRPS24 MSANTD3 MSC MT2A MX1 MX2 MXD1 MYC MYO10 MYO1G N4BP1 N4BP2L1 NAMPT NBN NCF1 NCF2 NCR3LG1 NDRG1 NECTIN2 NEMP1 NEURL3 NFAT5 NFIL3 NFKB1 NFKB2 NFKBIA NFKBID NFKBIZ NHSL3 NIBAN1 NIPAL4 NKX3-1 NLRP3 NOCT NR4A1 NR4A2 NR4A3 NRIP3 NT5C3A NUPR1 OAS1 OAS2 OAS3 OASL OGFRL1 OLR1 ORAI2 OSM OSR2 OTUD1 P2RX7 PALM2AKAP2 PANX1 PARP12 PARP14 PARP9 PDE4B PDGFB PDSS1 PELI1 PER1 PFKFB3 PFKP PHACTR4 PHLDA1 PHLDA2 PHLDB1 PI4K2B PIM2 PIM3 PLAGL1 PLAGL2 PLAUR PLEK PLEKHA4 PLK3 PLSCR1 PMAIP1 PML PNPT1 PNRC1 POLR3C PPA1 PPM1K PPP1R15A PPP1R15B PPP3CC PPP4R2 PRDM1 PRPF3 PSTPIP2 PTGER2 PTGER4 PTGIR PTGS2 PTPN1 PTPN2 PTX3 PVR RAB12 RAB33A RAB7B RAP2C RAPGEF2 RASGEF1B RASL11A RASSF5 RBBP6 RBMXL1 RCAN1 REL RELA RELB REV3L RFTN1 RGS1 RGS16 RHOF RILPL2 RIN2 RIPK1 RIPK2 RND1 RND3 RNF144B RNF19B RNF213 RP2 RRAD RSAD2 RTP4 RUBCN RUNX3 RYBP SAMD4A SAMD9 SAMD9L SAV1 SDC4 SEMA3A SERPINB2 SERPINB9 SERPINE1 SERPING1 SESN3 SGMS2 SGPP2 SH3PXD2B SHFL SIAH2 SIGLEC10 SLAMF1 SLAMF7 SLC16A6 SLC25A28 SLC25A37 SLC2A6 SLC31A2 SLC41A2 SLC7A1 SLC7A5 SLC9B2 SLCO4A1 SLFN5 SMCO4 SMOX SNAI1 SNX10 SOCS1 SOCS3 SOD2 SP110 SPHK1 SQOR SRGN SSTR2 STARD8 STAT1 STAT4 STAT5A STK17A STK17B STK26 STX11 TAGAP TAP1 TAP2 TASL TBC1D9 TDRD7 TICAM1 TIPARP TMEM106A TMEM88 TNC TNF TNFAIP2 TNFAIP3 TNFAIP6 TNFAIP8 TNFRSF18 TNFRSF4 TNFRSF9 TNFSF10 TNFSF15 TNFSF9 TNIP1 TNIP2 TNIP3 TP53BP2 TP53INP2 TRAF1 TRAFD1 TRIM21 TRIM22 TRIM25 TRIM26 TRIM36 TRIM56 TRIP10 TUBB2A TUBB6 TXN UAP1 UBE2Z UBTD2 UPP1 USP12 USP18 WARS1 WNT5A WTAP XAF1 XBP1 XIRP1 XRN1 YRDC ZBTB10 ZBTB43 ZC3H12A ZC3H12C ZC3HAV1 ZFP36 ZFX ZHX2 ZNF267 ZNF277 ZNF503 ZNF697 ZNFX1

Column: 41598_2024_51620_MOESM3_ESM.csv--geneID
Genes (560): A4GALT ABL2 ABTB2 ACOD1 ACSL1 ADA ADAMDEC1 ADM ADPRS AEN AFF4 AGO2 AMOTL2 AMPD3 ANKLE2 ANKRD33B APOL1 APOL2 APOL3 APOL6 AQP9 ARAP2 ARID5A ARID5B ARL5B ARRDC3 ASTL ATF3 ATF5 ATP13A3 ATP2B1 ATP2C1 ATXN7L1 B3GNT5 B4GALT1 B4GALT5 BAALC BACH1 BAMBI BANP BATF2 BATF3 BAZ1A BCAR1 BCL2A1 BCL3 BCL6 BCL9L BIRC2 BIRC3 BLZF1 BMAL2 BMP2 BTBD19 BTG1 BTG2 BTG3 C11orf96 CASP5 CASP7 CBR3 CCDC117 CCL15 CCL18 CCL20 CCL3 CCL3L3 CCL4 CCL4L2 CCL5 CCL8 CCNA1 CCR5 CCR7 CCRL2 CD274 CD40 CD44 CD48 CD80 CD83 CDC42EP4 CDKN1A CDYL2 CEBPD CEP170B CFB CFLAR CGAS CHST2 CISH CKB CLCF1 CLEC4E CLIC4 CMPK2 COXFA4L3 CPEB2 CRIM1 CSF2 CSF3 CSRNP1 CTSK CXCL1 CXCL10 CXCL11 CXCL2 CXCL3 CXCL8 CXCL9 CYP27B1 DCP1A DDIT4 DDX60 DDX60L DENND4A DENND5A DEPP1 DHX58 DLL1 DNAAF1 DNAJA1 DNAJB4 DNAJB5 DNAJB6 DOT1L DRAM1 DTX2 DTX3L DUSP1 DUSP2 DUSP5 DUSP6 DYNLT1 DYRK3 EAF1 EBI3 ECE1 EGR1 EGR3 EGR4 EHD1 EIF1B EIF2AK2 ELF4 ELK1 ELOVL7 ENPP2 EPSTI1 EREG ERRFI1 ETS2 ETV3 ETV7 EXT1 EZH2 F3 FAM107B FBXO6 FEM1C FFAR2 FJX1 FLVCR2 FNDC3B FNIP2 FOS FOSB FOSL1 FOSL2 FOXO3 FSCN1 FSD1L G0S2 GADD45A GADD45B GADD45G GBP1 GBP2 GBP4 GBP5 GCH1 GEM GJB2 GK GPR132 GPR183 GRAMD1A GREM1 GTF2B GTPBP1 H3-3B HAPLN3 HCAR2 HCAR3 HELZ2 HERC5 HERC6 HES1 HES4 HESX1 HIF1A HIVEP1 HIVEP2 HIVEP3 HLA-F HLX HMGCS1 HRH2 HS3ST3B1 HSPA1A ICAM1 ICAM4 IDO1 IER2 IER3 IER5 IFI35 IFI44 IFI44L IFIH1 IFIT1 IFIT2 IFIT3 IFIT5 IFNB1 IL10 IL10RA IL12B IL15RA IL18 IL1A IL1B IL1R1 IL1RAP IL1RN IL23A IL27 IL2RA IL4I1 IL6 IL6ST IL7R INHBA INSIG1 IRAK2 IRF1 IRF7 IRF8 ISG15 ISG20 ITGA5 ITGB3 ITGB8 ITPKC ITPRIP ITPRIPL2 JAG1 JAK2 JUN JUNB JUP KANK1 KCNA3 KCNJ2 KCNN4 KDM6B KIAA0040 KITLG KLF4 KLF6 KLF7 KLF9 KMO KYNU LAMP3 LAP3 LCP2 LDLR LIF LILRB4 LIMK2 LITAF LONRF1 LRP12 LSS MAFF MAMLD1 MAP1LC3A MAP2K3 MAP3K4 MAP3K8 MAP4K4 MARCKS MARCKSL1 MASTL MB21D2 MCL1 MCOLN2 MCTP1 MDM2 MET METTL1 MFHAS1 MFSD2A MICALL1 MMP1 MMP10 MMP19 MMP25 MOB3C MRPS24 MSANTD3 MSC MT2A MX1 MX2 MXD1 MYC MYO10 MYO1G N4BP1 N4BP2L1 NAMPT NBN NCF1 NCF2 NCR3LG1 NDRG1 NECTIN2 NEMP1 NEURL3 NFAT5 NFIL3 NFKB1 NFKB2 NFKBIA NFKBID NFKBIZ NHSL3 NIBAN1 NIPAL4 NKX3-1 NLRP3 NOCT NR4A1 NR4A2 NR4A3 NRIP3 NT5C3A NUPR1 OAS1 OAS2 OAS3 OASL OGFRL1 OLR1 ORAI2 OSM OSR2 OTUD1 P2RX7 PALM2AKAP2 PANX1 PARP12 PARP14 PARP9 PDE4B PDGFB PDSS1 PELI1 PER1 PFKFB3 PFKP PHACTR4 PHLDA1 PHLDA2 PHLDB1 PI4K2B PIM2 PIM3 PLAGL1 PLAGL2 PLAUR PLEK PLEKHA4 PLK3 PLSCR1 PMAIP1 PML PNPT1 PNRC1 POLR3C PPA1 PPM1K PPP1R15A PPP1R15B PPP3CC PPP4R2 PRDM1 PRPF3 PSTPIP2 PTGER2 PTGER4 PTGIR PTGS2 PTPN1 PTPN2 PTX3 PVR RAB12 RAB33A RAB7B RAP2C RAPGEF2 RASGEF1B RASL11A RASSF5 RBBP6 RBMXL1 RCAN1 REL RELA RELB REV3L RFTN1 RGS1 RGS16 RHOF RILPL2 RIN2 RIPK1 RIPK2 RND1 RND3 RNF144B RNF19B RNF213 RP2 RRAD RSAD2 RTP4 RUBCN RUNX3 RYBP SAMD4A SAMD9 SAMD9L SAV1 SDC4 SEMA3A SERPINB2 SERPINB9 SERPINE1 SERPING1 SESN3 SGMS2 SGPP2 SH3PXD2B SHFL SIAH2 SIGLEC10 SLAMF1 SLAMF7 SLC16A6 SLC25A28 SLC25A37 SLC2A6 SLC31A2 SLC41A2 SLC7A1 SLC7A5 SLC9B2 SLCO4A1 SLFN5 SMCO4 SMOX SNAI1 SNX10 SOCS1 SOCS3 SOD2 SP110 SPHK1 SQOR SRGN SSTR2 STARD8 STAT1 STAT4 STAT5A STK17A STK17B STK26 STX11 TAGAP TAP1 TAP2 TASL TBC1D9 TDRD7 TICAM1 TIPARP TMEM106A TMEM88 TNC TNF TNFAIP2 TNFAIP3 TNFAIP6 TNFAIP8 TNFRSF18 TNFRSF4 TNFRSF9 TNFSF10 TNFSF15 TNFSF9 TNIP1 TNIP2 TNIP3 TP53BP2 TP53INP2 TRAF1 TRAFD1 TRIM21 TRIM22 TRIM25 TRIM26 TRIM36 TRIM56 TRIP10 TUBB2A TUBB6 TXN UAP1 UBE2Z UBTD2 UPP1 USP12 USP18 WARS1 WNT5A WTAP XAF1 XBP1 XIRP1 XRN1 YRDC ZBTB10 ZBTB43 ZC3H12A ZC3H12C ZC3HAV1 ZFP36 ZFX ZHX2 ZNF267 ZNF277 ZNF503 ZNF697 ZNFX1
